Paper: PMC6042247 (part 1 of 5)
Source: Rummagene, which extracts columns of genes from supplementary tables. Genes are given as human symbols even where the study used another organism, and not in the table's order.

Column: NIHMS966841-supplement-Sup_Table_2.xlsx-Gene_Sets-GFRA3
Caption: suite of ISC signature genes9 was down-regulated in GCs (Extended Data Fig. 2c–d and **Supplementary Table 2**)
Genes (53): ABCD3, ACAA2, ACSL3, ACTA1, ACTN1, ALAS2, ALOX5AP, ANGPTL4, ARCN1, ARHGEF2, ATF4, AURKA, B4GALT1, CASP3, CCNB1, CDKN1A, CFB, COL3A1, CXCL10, CYP1A1, FABP4, FADS1, FDPS, GAPDHS, GREB1, GSR, IL6ST, JAG1, JUNB, LGR5, MAPK8, MEP1B, MX1, MYC, NDUFS3, NXF1, PAX6, PCNA, PGK1, POLR2H, POSTN, PROC, PTPRC, SCP2, SHH, SLC19A1, SOCS2, SPP1, SPTBN2, STAT1, TFF1, TGFBR1, TJP1

Column: NIHMS966841-supplement-Sup_Table_2.xlsx-Gene_Sets-CHGB
Caption: suite of ISC signature genes9 was down-regulated in GCs (Extended Data Fig. 2c–d and **Supplementary Table 2**)
Genes (54): ABCD3, ACADL, ACOT8, ALDOA, ANPEP, BRCA2, BTG2, CASP9, CCL2, CCNA2, CDC20, CISH, CLASP1, CLDN7, COL5A2, CPS1, CTNNB1, CXCL2, DDIT4, FAH, FGFR3, FSTL1, GJA1, HCK, HERPUD1, IDI1, ISG15, ITGA2, LDHC, MAL, MMP14, NEUROD1, NFIB, NHERF1, NOTCH3, PDK1, PIAS1, PIK3R3, POLR2A, PPARG, PPOX, PRDX2, PSMD8, PTCH1, SERPINE1, SLC6A8, SMAD7, STAT1, TGFB1, TMED10, TMEM97, TNNI2, UQCRB, ZG16

Column: NIHMS966841-supplement-Sup_Table_2.xlsx-Gene_Sets-TRP53I11
Caption: suite of ISC signature genes9 was down-regulated in GCs (Extended Data Fig. 2c–d and **Supplementary Table 2**)
Genes (58): ACADM, ACOX1, ACTN3, ADRA2A, ASCL2, ATF3, BAK1, CALR, CAMKK2, CCL5, CCN2, CD3E, CENPA, CENPE, COL5A1, COPB2, DCXR, DEFA4, DFFA, ENO1, FCGBP, FDFT1, FECH, GBE1, GRB2, GSTA1, IFIT1, IFIT3, IL1R1, IRAG2, ISL1, JAG2, KIF11, LIPE, LRPAP1, LYPD3, MDM2, MMP14, MYB, NDUFS2, NOTCH2, NRCAM, PARN, PDE6B, PES1, PIM1, POLR2G, PSMD7, SERPINE1, SLC27A2, SPRY2, TCP11, TGFB1, TGFBR3, TNNC1, TOP2A, TPD52L1, TXNRD1

Column: NIHMS966841-supplement-Sup_Table_2.xlsx-Gene_Sets-NEUROD1
Caption: suite of ISC signature genes9 was down-regulated in GCs (Extended Data Fig. 2c–d and **Supplementary Table 2**)
Genes (56): ACOT8, ACSL1, AFAP1, ANXA9, APH1A, APOA1, AVIL, BASP1, CASP7, CCL20, CCNB2, CCNG1, CD28, CDC5L, CDKN3, CKS2, CLDN19, CSF2RB, DGAT1, DHCR7, EXOSC4, FBN1, GSTA3, HBEGF, HK2, HMBS, HSD3B7, IFI44, KIF23, MX1, MYH3, NFKBIA, NFKBIB, NKX2-2, NOTCH1, NRP1, OLFM4, PFKL, PIAS2, PKHD1, POLR2E, PRSS23, RAB14, SDHA, SERPING1, SET, SIDT1, SMURF2, SOD1, STC1, TFB2M, TFF3, TFPI, TMPRSS2, TNFRSF4, TPI1

Column: NIHMS966841-supplement-Sup_Table_2.xlsx-Gene_Sets-VWA5B2
Caption: suite of ISC signature genes9 was down-regulated in GCs (Extended Data Fig. 2c–d and **Supplementary Table 2**)
Genes (55): ACOX1, AGR2, ALAD, ALDOA, ALS2, ANGPT2, APPBP2, ATP6V0A4, ATP7A, CDC25C, CENPA, CFI, CFLAR, COL1A1, CYP27A1, DCLRE1B, DLG1, DLL1, DTNB, ECH1, EXOSC5, FAS, GCLC, HES1, HSD17B4, HSP90B1, HSPA2, IFI35, IFIT3, IGFBP4, IL1A, LPL, LYN, MAP2K6, MMP13, MMP16, MYL11, OAZ3, PCSK1, PDZK1, PFKP, PGK1, POLR2J, RBP4, RGMB, SCG2, SMURF1, SNRPA1, SOCS1, SOCS3, SQLE, TACSTD2, TNFAIP3, TRPM5, UQCRC1

Column: NIHMS966841-supplement-Sup_Table_2.xlsx-Gene_Sets-CCK
Caption: suite of ISC signature genes9 was down-regulated in GCs (Extended Data Fig. 2c–d and **Supplementary Table 2**)
Genes (55): ABCC1, ABCD2, ACSL1, AMOT, ANXA9, APCDD1, ARF6, AXIN2, BIRC3, BIRC5, BMPR2, CAT, CCL7, CCNB2, CCND1, CENPN, COPB1, CPT2, CTSS, DNMT1, EHHADH, ENO2, ERO1A, FN1, HCLS1, HMGCS1, HSD11B1, HTR1D, IFI35, IGFBP4, IGSF9, IPO4, IRF7, MAPK9, MMP2, NDUFA9, NPY1R, NR1I4, PF4, PHF7, POLR2F, POLR2H, PTGS2, RAN, RHD, SCIN, SLC2A2, SLC7A5, SPIB, STAT3, TJP1, TNNT2, TOB1, UGDH, XBP1

Column: NIHMS966841-supplement-Sup_Table_2.xlsx-Gene_Sets-RFX6
Caption: suite of ISC signature genes9 was down-regulated in GCs (Extended Data Fig. 2c–d and **Supplementary Table 2**)
Genes (56): ACRBP, AKT1, ALAS1, ALDH3A2, ALDOB, ARHGEF4, ASL, CASQ2, CD36, CDC20, CELSR2, COL17A1, COL6A3, CTSC, CTSO, CXCL1, CXCL11, DCX, DONSON, ETV4, EXOSC9, FZD1, GADD45A, GPX4, GSTK1, IL18, IRF7, ITLN1, KIF22, LAMP2, LGMN, MAF, MAP2K5, MAST3, MYO9B, NDUFS4, NOC4L, NSDHL, OSMR, PDIA5, PDZK1, PEX1, PGM1, PMAIP1, POLR2C, PSEN2, RGS13, RRAGD, RSAD2, SELENBP1, SFTPD, SHROOM2, SKIL, STARD7, THBD, UNC5C

Column: NIHMS966841-supplement-Sup_Table_2.xlsx-Gene_Sets-PRNP
Caption: suite of ISC signature genes9 was down-regulated in GCs (Extended Data Fig. 2c–d and **Supplementary Table 2**)
Genes (57): ACE2, ACSL3, ACTC1, ADGRG1, AGGF1, ARL4C, BLVRB, C1QA, CASP8, CCNE1, CD3G, CLDN8, EDN1, EED, EGFR, FADS1, FGFR1, FZD1, GLRX, GPAM, HK2, HSD17B4, HSPA5, IER3, IFIT2, IFITM1, IL2RG, JUN, LSS, LTC4S, MAL, MAPK1, MIX23, MMP9, MXI1, MYC, MYH9, NDRG1, NDUFS1, NECTIN1, NPM1, NQO1, NRIP1, PHLDA3, PLK1, PNPLA8, POLR2K, PRDX1, PSEN2, SERPINE1, SKI, SPCS1, SRPX, TJP3, TPSG1, UBE2C, YBX2

Column: NIHMS966841-supplement-Sup_Table_2.xlsx-Gene_Sets-PCSK1
Caption: suite of ISC signature genes9 was down-regulated in GCs (Extended Data Fig. 2c–d and **Supplementary Table 2**)
Genes (57): ACVR1, ADIPOR2, ALAS1, ASCL2, ATF3, BUB3, CASP1, CD40, CD83, CD86, CHST4, CLDN9, CLU, COL1A2, CPT2, CREB3L3, CSNK2A2, DEFA3, DUSP6, EPHX1, FOXA2, FZD7, GINS1, GTF2H3, GYPC, HEY1, HK2, IFI27, IFNGR1, IGF2R, JUN, MDGA1, MLPH, MLYCD, MVD, MYOM1, NDUFA2, NOTCH4, OAS2, PDGFA, PGR, PHLDA1, PHYH, PLCB4, PLCG1, PRDX6, PROZ, PYGL, SAPCD2, SLC1A5, SRM, TAP1, TGM1, TNFRSF21, TTK, TUBGCP3, ZBTB10

Column: NIHMS966841-supplement-Sup_Table_2.xlsx-Gene_Sets-SYT13
Caption: suite of ISC signature genes9 was down-regulated in GCs (Extended Data Fig. 2c–d and **Supplementary Table 2**)
Genes (57): ACAA2, ALDOC, ATG16L2, BCAS1, BCL2L11, CCL20, CCND2, CDH3, CDKN2B, CFB, CKAP5, COL4A1, COPE, CXCL9, DECR1, DTX1, EIF2AK2, EXOSC1, GCK, GCLM, GINS4, GLI1, GRPEL1, GSTM4, GZMA, HMGCR, HSPB8, IL2RB, KRT20, LDHA, LDLR, LEF1, M6PR, MET, MYL4, NCOR2, NDUFS8, PA2G4, PEX11A, POLR2D, PRC1, RBP7, RET, RHAG, SCG5, SH2D7, SLC27A5, SOAT1, TAP1, THRB, THY1, TRIB3, TULP2, TYK2, UBE2N, WFDC2, XPO1

Column: NIHMS966841-supplement-Sup_Table_2.xlsx-Gene_Sets-RPH3AL
Caption: suite of ISC signature genes9 was down-regulated in GCs (Extended Data Fig. 2c–d and **Supplementary Table 2**)
Genes (58): ADAM9, ATM, AXIN1, BACE2, BCL10, BMP1, CCNA2, COL4A2, COL5A2, CTLA4, CTNND1, CXCL3, CYP7B1, DCLK1, DEFA1, DLL1, ECH1, EGR3, EIF2AK2, ERCC3, ETFB, ETV5, EXOSC5, EXT1, FBL, GNL3, GSK3B, H2AZ1, ICAM1, IFIT2, IL13RA1, IL6, IRS1, KIF11, MAFB, MCL1, MSLN, MXI1, MYB, MYH7, PCSK9, PPT1, PTS, RACGAP1, RETSAT, SDHB, SERPINE1, SFN, SLC9A3, SOD2, SPCS3, SYCP1, TAL1, TFRC, THY1, TM7SF2, TNFRSF19, YPEL1

Column: NIHMS966841-supplement-Sup_Table_2.xlsx-Gene_Sets-FABP5
Caption: suite of ISC signature genes9 was down-regulated in GCs (Extended Data Fig. 2c–d and **Supplementary Table 2**)
Genes (56): ABCC8, ACOX1, ACTN2, ALDOC, ALOX5, AP3S1, ASNS, AURKA, AXIN2, CALM3, CAMK1D, CD4, CDH1, CXCL10, CYB5A, CYP27A1, CYP2E1, DDB2, DDIT3, DDX4, DPEP1, EIF4A1, ELOVL5, EPHB4, FEN1, FZD5, GALNT12, IGFBP3, IL1B, INSIG1, ITGAV, ITGB2, JUNB, KRT19, LIG1, MAFF, MAP2K3, NFIL3, NKD1, NNT, NOLC1, NUSAP1, PRDX4, PREX1, PTPRM, RSAD2, SLC25A10, SLC27A2, SLC2A1, SLIT1, SPTB, TLR2, TPBG, VSIG1, VWF, ZMAT3

Column: NIHMS966841-supplement-Sup_Table_2.xlsx-Gene_Sets-PAM
Caption: suite of ISC signature genes9 was down-regulated in GCs (Extended Data Fig. 2c–d and **Supplementary Table 2**)
Genes (56): ACADM, ACOX2, AKT2, AKT3, AMBN, ARFGAP1, ARHGEF3, ARRB2, ATP5PO, BET1, C1QC, CANX, CD83, CDK6, CDKN1A, CDKN2D, CKS2, DCBLD2, DDB2, DEFA4, EBP, EGR3, FABP1, FSTL1, GUSB, IAPP, IFNGR2, KCNJ8, LCK, LIMA1, LRIG1, MAD2L1, MAML2, MLF1, MX2, NFKB2, NGLY1, P4HA1, PDLIM1, PEX13, PEX26, PIK3R5, POLR1C, REP15, SLC25A45, SMAD1, SPTAN1, TAP1, TGFBI, THBD, TLR2, TMEM97, TNNI1, UROD, WDR43, WNT5B

Column: NIHMS966841-supplement-Sup_Table_2.xlsx-Gene_Sets-SCGN
Caption: suite of ISC signature genes9 was down-regulated in GCs (Extended Data Fig. 2c–d and **Supplementary Table 2**)
Genes (56): ADM, AGXT, APP, ARL3, ATP5MC3, CACHD1, CLCN3, CRYAB, CUL1, DIABLO, EI24, EIF2AK1, EPHX1, FABP2, FURIN, FYB1, G0S2, GHRL, HADH, IFRD1, IKZF2, IL10RB, IL1R1, IRF1, JUNB, KIF23, KIF2C, LFNG, MCM2, NAP1L1, NCK1, NOTCH1, NRP2, NUMA1, PEX14, PFKFB1, PGR, PMVK, RABEPK, RAC1, RBP2, S100A6, SIPA1L1, SMAD6, SP110, SPARC, SRP9, TEKT2, TIMP1, TNFAIP2, TUBB6, TXNRD2, UBE2J1, VCL, WFS1, XPC

Column: NIHMS966841-supplement-Sup_Table_2.xlsx-Gene_Sets-APLP1
Caption: suite of ISC signature genes9 was down-regulated in GCs (Extended Data Fig. 2c–d and **Supplementary Table 2**)
Genes (56): AP2S1, BAX, CAPN9, CBX3, CD69, CPOX, DEFA1, DGAT1, DPP4, ELK4, FASTKD4, GABRA3, HADH, HBEGF, HRC, IDH1, IFITM3, IL6, ITGB2, JAG1, LUM, LY6S, LYN, MCM4, MKI67, MMP11, MS4A18, MSRA, MVK, NDUFS7, NEK2, NEUROG3, NR1D2, OAS3, OLFM1, P4HA2, PCNA, PERP, PEX7, PGAM1, PLOD2, PPP1R15A, PSENEN, RHOBTB3, RIPK1, SCP2, SERPINA10, SHROOM2, SLC35D1, SPATA6, SPTBN1, SRPRB, TLE3, TNFRSF18, UBE2L6, VAV1

Column: NIHMS966841-supplement-Sup_Table_2.xlsx-Gene_Sets-FEV
Caption: suite of ISC signature genes9 was down-regulated in GCs (Extended Data Fig. 2c–d and **Supplementary Table 2**)
Genes (56): ABCC4, AKT1S1, AKT3, ALOX12B, ATF3, ATP5F1A, ATRN, AURKB, BIK, BIRC5, CASP12, CCT3, CD80, CLTC, COL3A1, CROT, DDIT4, DDX18, DHRS3, DNAJB9, ENO1, FURIN, GAS1, GSS, HIBCH, HSD3B7, HSPA2, ICAM1, IL1R2, IRF8, KIF2C, KLF6, KLK1, LAMC1, LGMN, LPL, MAML1, MATK, MBP, MCM5, MPP1, NECTIN3, NPY1R, POLR2I, PRELP, PSAT1, PYGB, SORBS1, SPDEF, SYT16, TLE1, TNFSF10, TNNT1, TPD52L1, USP18, WNT5A

Column: NIHMS966841-supplement-Sup_Table_2.xlsx-Gene_Sets-SCG5
Caption: suite of ISC signature genes9 was down-regulated in GCs (Extended Data Fig. 2c–d and **Supplementary Table 2**)
Genes (57): ACADS, ACTR2, ANXA2, AP2M1, ATF3, ATOH1, ATP6V1B1, BIRC3, C1QBP, CASP3, CBX6, CCRL2, CLPB, CORO1A, CRIP2, CUL1, CXCL10, CYP39A1, DEFA5, DES, ECM1, ELOVL2, ELOVL5, FADS2, FLOT2, GCG, GLRX5, GNAI1, GNPAT, HMGCL, HPN, IDH1, IL1A, IL3RA, KIF5B, KLKB1, L1CAM, LOX, MCM7, NDUFV1, NECTIN2, NIP7, P4HA1, PFKP, PLK1, POLD3, PSMB8, REG3A, SCN2B, SCNN1A, SMAD3, SPP1, SRXN1, THY1, TPX2, TSPAN6, TSPYL2

Column: NIHMS966841-supplement-Sup_Table_2.xlsx-Gene_Sets-CELF3
Caption: suite of ISC signature genes9 was down-regulated in GCs (Extended Data Fig. 2c–d and **Supplementary Table 2**)
Genes (55): ABCA3, ABCD2, ADAM19, ADD3, ALDH1A3, ANXA1, AQP9, BAX, BID, CC2D2A, CLDN14, COX5B, CR2, CRISP2, CTSB, DEFA6, DPP4, DTX4, EDN1, FGF9, FKBP1A, GUCA2A, HMGCR, IDH1, IFI44, IFIH1, IFNAR1, LAMC2, LDHA, MELK, MYOZ1, NF1, NFYA, NQO1, NRP1, PFKFB3, PLAUR, PMM2, POLR3GL, PRKAR2A, RASGRP1, RER1, RET, SLC22A1, SMC4, STRIP2, TACC3, TLR1, TSPAN5, TTK, U2AF1, UCK1, WDR74, WNT6, XBP1

Column: NIHMS966841-supplement-Sup_Table_2.xlsx-Gene_Sets-RESP18
Caption: suite of ISC signature genes9 was down-regulated in GCs (Extended Data Fig. 2c–d and **Supplementary Table 2**)
Genes (55): AKAP7, APC, AREG, AZGP1, BNIP3L, BST2, BUB1, BYSL, CALR, CCN2, CCNA1, CD320, CDKN1A, CDKN1B, COL4A1, DCBLD2, EREG, FOS, GSTO1, HACL1, HSD17B7, IL7, KIF1B, MAP3K7, MBL2, ME1, MELK, MMP15, MTHFD2, NASP, OLR1, OSBP2, OXSR1, PAX4, PLA2G10, POLR3C, POU2F3, PTCH1, PTPRC, RASA1, RYR1, SAP30, SCP2, SDC1, SESN1, SLC25A17, SLC2A3, SLC51B, TNFRSF1A, TPBG, UBE2L3, UPK3B, UQCRH, YWHAB, ZFP36

Column: NIHMS966841-supplement-Sup_Table_2.xlsx-Gene_Sets-NEUROG3
Caption: suite of ISC signature genes9 was down-regulated in GCs (Extended Data Fig. 2c–d and **Supplementary Table 2**)
Genes (55): ABHD2, ANK1, ANXA13, ARF1, ARG1, ATP8B1, ATXN1, BMPR1A, C3AR1, CCT6B, CDC42EP1, CDCA3, CENPF, CEP250, CSRP3, DECR1, EGLN3, ETS2, FADS2, FDXR, GADD45A, GAMT, GLRX2, GTF2B, HAO2, HIPK2, HRAS, HSPD1, ICAM1, IL17RB, IL33, IL4, INHBA, KHSRP, LAP3, LGALS3BP, MGLL, MUC2, MYD88, NCOR2, NDUFA1, NUDT21, PDGFA, PIPOX, PPARD, SLC1A2, SP110, SSBP1, SYT13, TAGLN, TAP1, TFF1, THY1, TIMP1, TPI1

Column: NIHMS966841-supplement-Sup_Table_2.xlsx-Gene_Sets-MAGED1
Caption: suite of ISC signature genes9 was down-regulated in GCs (Extended Data Fig. 2c–d and **Supplementary Table 2**)
Genes (53): ACVR1B, ADAM12, ADAR, ATP5F1C, B4GALT7, CAP2, CD74, CDKN2C, CDO1, COL7A1, CRAT, CTNNB1, DDIT3, DNAJC3, E2F5, EFNA5, ERO1A, GNA15, HDAC2, HMMR, HMOX2, JUN, MAPT, MLPH, MLYCD, MMP8, NFE2, NRIP1, NUP205, OCRL, PACRG, PAFAH1B1, PDK1, PEX6, PLK4, POLR1D, PRODH, PSMB8, PTGER2, PTK2, PTPN6, RACGAP1, RBX1, RTN1, SAT1, SCGN, SPOCK2, SREBF2, TCP1, TFPI, TNF, VASP, VLDLR

Column: NIHMS966841-supplement-Sup_Table_2.xlsx-Gene_Sets-SCG3
Caption: suite of ISC signature genes9 was down-regulated in GCs (Extended Data Fig. 2c–d and **Supplementary Table 2**)
Genes (56): A2M, APP, ASS1, ATP2A1, ATP5F1B, BCO2, BMX, CCNG2, CD247, CDC42EP2, CDKN1B, CDKN2A, CENPE, CES3, CMKLR1, CRMP1, CSF3R, CTSB, DBI, EGR3, EXOSC2, FBP2, FES, FMO1, HIPK2, HSPA4L, ICA1, IFITM3, ISG20, ITGB1, ITIH5, LOXL2, MCM2, NCBP2, PCBD1, PCNA, PCYT2, PEX11B, PPAN, PRDM2, RAB27A, RYR1, SCNN1A, SLCO2A1, SOD1, SP5, SPC25, SPRR1A, SPTA1, STXBP1, TALDO1, TBK1, TCF7, TCF7L2, TSPAN1, WARS1

Column: NIHMS966841-supplement-Sup_Table_2.xlsx-Gene_Sets-PAX4
Caption: suite of ISC signature genes9 was down-regulated in GCs (Extended Data Fig. 2c–d and **Supplementary Table 2**)
Genes (56): ABAT, ACSS2, ACTR3, ADAM8, ALDH9A1, ARRB1, ATF6, CCND3, CGNL1, CHGA, COL6A2, COX7B, CTSO, DHCR24, GBP2, GNPAT, GPR19, GSTM3, GTF2F1, HSPA1L, IDH1, IGFBP3, IL1B, IL2, ITGB3, KIF23, KIF3B, KLF10, LDHA, LGALS3BP, MAP2K3, MMP10, MON2, MYH9, NOXA1, NUMB, P4HA1, PFKP, PGLYRP1, PHTF2, PLK4, PPM1D, PSMD14, PTGER4, RCL1, RETSAT, SCNN1A, SDC2, SLC3A1, SVIL, TFF3, TNF, TPX2, TST, TUBA1A, ZYX

Column: NIHMS966841-supplement-Sup_Table_2.xlsx-Gene_Sets-OLFM1
Caption: suite of ISC signature genes9 was down-regulated in GCs (Extended Data Fig. 2c–d and **Supplementary Table 2**)
Genes (56): ABCA2, ACTN4, ACTR2, ADAM17, ARFGEF2, ARHGEF39, ATF3, BMP2, BNIP3L, BTG1, CBLB, CELSR1, CHPF, CITED4, COL4A2, CXCL1, E2F1, ERCC5, ERN2, ESPN, FIS1, FKBP4, FLNB, GADD45B, GBP4, GSN, GSTM3, GYS1, HSPB1, HYOU1, IRF1, ITGAV, KIF15, LFNG, LIF, MCCC1, MYL6B, NDUFB4, NPM1, PLAU, POLE, POR, PPP1R15A, RGCC, S100A10, SDHD, SLC25A4, SLC29A3, SLPI, SMAD3, SNRPA, SORD, STAT1, UBE2C, VAV2, VDR

Column: NIHMS966841-supplement-Sup_Table_2.xlsx-Gene_Sets-CPLX2
Caption: suite of ISC signature genes9 was down-regulated in GCs (Extended Data Fig. 2c–d and **Supplementary Table 2**)
Genes (58): A2M, ACHE, ADAM9, ADH4, B3GAT3, BIRC5, BUB1B, CLCA1, CLDN4, CXXC1, CYCS, DPYD, DVL2, EDN2, ENG, GAPDH, GPX3, HAO1, IDH1, IL13RA2, IL15, IRF4, IRF8, KRT4, LIG1, MCM6, MYD88, NDRG2, NRP1, PCSK2, PEX6, PGM1, PLCB2, PLEK, PLSCR1, PPRC1, PRKCA, PRKG2, PWP1, RAD51AP1, S100A4, SLC16A5, SLC22A4, SLC27A2, SLC2A4, SLC7A1, SORBS2, SPR, STK39, SUCLG1, THBS2, TMED2, TNFSF10, TPM2, TTC39A, TXNIP, XBP1, ZC3H12A

Column: NIHMS966841-supplement-Sup_Table_2.xlsx-Gene_Sets-ISL1
Caption: suite of ISC signature genes9 was down-regulated in GCs (Extended Data Fig. 2c–d and **Supplementary Table 2**)
Genes (54): ABCB4, ANGPTL4, APC, APEX1, CAMK4, CASP6, CDKN2B, CDKN2D, CELSR2, CHST12, CKMT2, CLCA2, CLPS, CNOT4, CNTROB, COL16A1, CSF2RA, DTX2, ERCC1, ETHE1, FFAR3, GCNT1, GP9, GPRC5C, GSN, IGFBP7, IL2RB, INHBA, INSM1, ITGA3, ITGB8, ITPR2, LIPH, MCM3, MMP11, MSX1, NAPG, NCOA3, NDUFA6, PEX16, PML, PPARD, PSMB9, REEP5, RFC2, SEMA3B, SLC19A2, SLC2A1, SOD2, TCOF1, TPD52, TRAK2, UPB1, VNN1

Column: NIHMS966841-supplement-Sup_Table_2.xlsx-Gene_Sets-GPX3
Caption: suite of ISC signature genes9 was down-regulated in GCs (Extended Data Fig. 2c–d and **Supplementary Table 2**)
Genes (54): ABCD1, AKAP13, BCL2L13, BIN1, C1GALT1C1, CAPN2, CD79B, CDK5R1, CLIC6, DCP2, ECH1, EDAR, EHHADH, ERCC4, GBE1, GCLC, HERC6, HS2ST1, IDI1, IER3, IL15RA, JUN, KIF4A, LLGL2, LPIN1, MCM5, MCUB, MGST1, MMP10, NCSTN, NDUFAB1, NF1, NF2, NR4A2, PAM, PLAUR, PML, PPM1A, PTAFR, PTTG1, RAB31, RGCC, RPA2, RTN4RL1, RUNX1, SHOX2, SOD1, SQSTM1, SST, ST3GAL6, TIMP1, TLR3, TPM1, TXNL4A

Column: NIHMS966841-supplement-Sup_Table_2.xlsx-Gene_Sets-ANXA6
Caption: suite of ISC signature genes9 was down-regulated in GCs (Extended Data Fig. 2c–d and **Supplementary Table 2**)
Genes (58): ABCC1, ACSL1, ADM, AGR2, AHR, ALDH9A1, APOH, B2M, B4GALT1, CASP4, CBS, CD74, CDH1, CDH2, CDO1, COX8A, CPN1, EGR3, ELP4, ESPL1, FBXW11, HDAC5, HK2, IFIH1, IFITM3, IL1A, ISOC1, KCNK6, KCNMB1, MAD2L1, MAOB, MPI, MYBL1, MYH1, NCOA6, NOTCH1, OLFM1, PDGFC, PDIA6, PLAT, PLCG2, POLD4, PSMB2, PTGES, RANBP10, REG4, RND3, RPA3, RPS6KA1, SCAMP1, SERPINE1, SERPINH1, SLC25A10, SPTSSB, TMEM158, TSC1, VLDLR, ZC3H14

Column: NIHMS966841-supplement-Sup_Table_2.xlsx-Gene_Sets-GNG4
Caption: suite of ISC signature genes9 was down-regulated in GCs (Extended Data Fig. 2c–d and **Supplementary Table 2**)
Genes (57): ACO2, ATOX1, ATP6V0D1, CBX3, CCND2, CD40, CD44, CDC27, COIL, CREB3L4, CTSC, CTTNBP2, ECSCR, EEIG1, ENO3, FBXL8, FN1, GNPDA1, GUSB, HADHB, HAX1, ID1, IGFBP2, KRT19, LOX, LY6G6F, MAD2L1, MAP7, MCM6, ME1, MLYCD, MMP2, NEXN, NUPR1, OPHN1, PDGFB, PDK4, PLAUR, PLPP3, PNLIPRP2, PRG2, PTPN11, RELB, RFC2, RRAD, RTP4, SH3GL2, SLC14A1, SRPRB, SULF2, SUV39H1, TENT5C, TNFAIP3, TNFRSF1B, TRIM10, UBE2L6, YWHAH

Column: NIHMS966841-supplement-Sup_Table_2.xlsx-Gene_Sets-MREG
Caption: suite of ISC signature genes9 was down-regulated in GCs (Extended Data Fig. 2c–d and **Supplementary Table 2**)
Genes (58): ABCG8, ACAD11, ADAM10, AHCY, AKR1A1, ATP5MC1, BAK1, CCN5, CDH6, CDKN1C, CLCA2, COG2, COL11A1, CTSH, CYP2E1, DCXR, DEFA6, DNAJB9, ECHS1, ELL, EPHX2, FAS, FASN, FLII, FRAT1, GCK, GPSM2, H1-10, HPGDS, IFI27, IVL, JAG2, LDB1, LYN, MAPKAP1, NDRG1, NEK2, NFKB1, NME1, NR3C1, PAK3, PHKG2, PHYH, PLK1, PRDM1, PREB, PSPH, SLC12A8, STAG3, STAT2, STC2, STK25, TMPO, TRAF1, TRAF2, TUBGCP5, UROS, USP15

Column: NIHMS966841-supplement-Sup_Table_2.xlsx-Gene_Sets-MAP1B
Caption: suite of ISC signature genes9 was down-regulated in GCs (Extended Data Fig. 2c–d and **Supplementary Table 2**)
Genes (55): ABCD1, ACADS, ADAM15, ADAR, ANGPT4, AQP9, B2M, BCL2L1, BLVRB, BRCA1, BTG2, CDKN1A, CKAP2L, CLTB, COMT, CRACR2B, CSNK1E, CYC1, DPYSL2, DUSP6, EBI3, EDN2, EGLN2, FKBP5, FXYD1, GALNT3, GKN1, IL18, INHBA, KIF22, KIF2C, LGALS3, LUM, MAPRE1, NINJ1, OLR1, PHB1, PIM3, PKLR, PLA2G2A, PLCB1, PPFIA4, SAMD9L, SEC31A, SIAH2, SLC25A23, SNRPD1, TAF10, THBS1, TIFA, TRIM33, UBE2T, VAMP3, XK, YTHDC1

Column: NIHMS966841-supplement-Sup_Table_2.xlsx-Gene_Sets-BEX2
Caption: suite of ISC signature genes9 was down-regulated in GCs (Extended Data Fig. 2c–d and **Supplementary Table 2**)
Genes (53): ALDH1A1, AOX1, ATF5, BCL2L11, BCL3, CRLF2, DAP, DCT, DUSP1, EEF1B2, ERCC2, ERGIC3, ETS1, FAP, FGD6, FLNB, FOS, FZD8, GABARAPL1, GATA3, GOSR2, GP1BA, GPD2, HERC3, HMGCL, HMMR, HSPA5, ISOC1, ITLN1, KNSTRN, LMO2, LY6E, LY6G6D, MAFF, MCM4, MDH2, NDUFB6, NRN1, OSM, PLS3, PPARG, PTK2, PTPRR, RAB31, RAF1, RRM2B, SLC19A2, SLC2A5, SNCA, SPARC, TPM3, WDR90, YWHAG

Column: NIHMS966841-supplement-Sup_Table_2.xlsx-Gene_Sets-BAIAP3
Caption: suite of ISC signature genes9 was down-regulated in GCs (Extended Data Fig. 2c–d and **Supplementary Table 2**)
Genes (55): ABCG4, ACADVL, ACSL5, ADGRL2, ANXA5, ATP5F1E, BGN, BRCA2, CAMK4, CCND1, CDH13, CDK4, CFB, CFH, DDB2, DDIT4, DMD, DOP1A, EGLN3, HADH, HMGCS2, HSPD1, ID1, IFITM2, IL2RG, KLK1, KPNA2, LHX2, LIF, LTB, MAP3K8, MARK3, MCM3, MMP7, MMP9, NDUFAB1, NR1H4, PCSK4, PDCD4, PGLS, PGM3, PIK3CG, RGN, RPA3, S100A10, SBNO2, SERP1, SKP2, SLC1A4, SMOC2, SRP14, STAT2, TJP1, TNFRSF1B, TNFSF10

Column: NIHMS966841-supplement-Sup_Table_2.xlsx-Gene_Sets-DISP2
Caption: suite of ISC signature genes9 was down-regulated in GCs (Extended Data Fig. 2c–d and **Supplementary Table 2**)
Genes (53): ALDH9A1, ARID5B, AURKA, BSG, BTG3, CAD, CD14, CD160, CDKN3, CFL1, CHKA, CMC2, COX5A, CXCL11, CXCL9, DDAH2, DDO, DLG1, DPP4, DUSP2, ETS2, FBXW7, FHL2, FN1, GPD2, HEY1, HOMER2, HSD17B4, IFNGR1, IGFBP3, IGFBP4, INPP5D, JUNB, LAMB3, LAMP2, LGMN, MYH7, NFKBIA, NFYB, PEX19, PGAM2, PLK1, SERPINH1, SLC20A1, SLC2A3, SLC45A3, SNAPC5, SULT2B1, TIAM1, TNFAIP8, TNFSF15, TOP2A, VAMP4

Column: NIHMS966841-supplement-Sup_Table_2.xlsx-Gene_Sets-1700086L19RIK
Caption: suite of ISC signature genes9 was down-regulated in GCs (Extended Data Fig. 2c–d and **Supplementary Table 2**)
Genes (53): ADH7, ADIPOR2, AGR3, ATP2B4, BCL2, BMPR2, BRDT, CCDC28B, CCR5, CD36, CDC25A, CDK4, CDK9, CHRNB1, CHST1, DCTN1, DHCR24, DNAJC12, DYNC2H1, ECHS1, EFNA5, ELL2, F2R, FSTL1, FUBP3, GSTM2, HDAC11, HGFAC, IFNGR2, IGFBP3, IL10RA, IRS1, KLF1, LRRC26, MCM6, MLLT10, MSX1, MYBBP1A, NPC1, PLK3, PROS1, PTPA, PTPN1, RASA1, RPL18, SDC4, SLC7A7, SPP1, SSRP1, TRIM21, UQCRC2, VPS4B, XBP1

Column: NIHMS966841-supplement-Sup_Table_2.xlsx-Gene_Sets-LRP11
Caption: suite of ISC signature genes9 was down-regulated in GCs (Extended Data Fig. 2c–d and **Supplementary Table 2**)
Genes (51): ACAT2, ADGRE1, AMACR, ANGPT4, ANXA8, ART3, BIRC5, C1GALT1, CDC27, CENPE, CLU, COX6A1, CYP26A1, EGR1, ELOVL5, ETV1, GLMN, GPC1, H2AX, ID3, KCNN1, LSP1, MAP3K8, NAPA, NEK2, NFIL3, NIPBL, NTNG1, PARP14, PGK1, PLA2G4A, PMAIP1, POSTN, PRLR, PSMB9, PTPN2, PTS, QDPR, RFC3, SATB1, SLA, SLC12A2, SLC7A5, SNRNP25, SORBS3, SPEG, TIAM1, TRAF2, UAP1, UTP20, XPC

Column: NIHMS966841-supplement-Sup_Table_2.xlsx-Gene_Sets-RIMBP2
Caption: suite of ISC signature genes9 was down-regulated in GCs (Extended Data Fig. 2c–d and **Supplementary Table 2**)
Genes (50): AK1, AREG, ARID4B, ATP5F1D, BNIP3L, CCNB2, CCND2, CDC25B, CLDN8, CS, CSF1, DDX18, DGAT2, ELL3, F2RL2, FBP1, FHL1, FOS, GALNT7, GFUS, GNAS, HSPE1, IL1B, IL6, KCTD12, MAOA, MCCC2, NARF, NDUFA6, NR4A1, NUDT19, PDGFB, PEX13, PEX14, PIF1, PLSCR1, PRMT3, RASSF5, RHOB, RPA2, SCUBE1, SEC24D, SELENOP, SSR1, THY1, TRIM21, TRIM26, TSPAN13, UBE2N, WASF1

Column: NIHMS966841-supplement-Sup_Table_2.xlsx-Gene_Sets-SNAP25
Caption: suite of ISC signature genes9 was down-regulated in GCs (Extended Data Fig. 2c–d and **Supplementary Table 2**)
Genes (52): ACLY, ACSM3, ACTN3, ADCY2, AGMAT, ALG1, CASP4, CCL5, CD9, CKAP5, CLU, COX6C, CSF1, CX3CL1, CXCL12, ECH1, EDEM1, ELOA, EMP2, ENPEP, EVL, FAM174B, GCLM, GLS, GNMT, HABP2, HAO2, HHEX, HK1, IDH1, IFNGR2, LGALS7, LMAN1, LYN, MAP3K6, MYC, NPHP1, OVOL2, PARP12, PLK4, PRDX5, RNF43, RPS2, RRM2, SIGLEC5, SPP1, STX7, TNF, TOP2A, TRIAP1, TSPAN7, USP18

Column: NIHMS966841-supplement-Sup_Table_2.xlsx-Gene_Sets-KLHDC8B
Caption: suite of ISC signature genes9 was down-regulated in GCs (Extended Data Fig. 2c–d and **Supplementary Table 2**)
Genes (54): ACVR2A, ADCY9, ATP5PF, BAK1, BLVRB, CDC34, CDC6, CDKN1B, CFH, CITED2, CLDN15, CNIH4, CROCC, CTPS1, EDC4, EPHA4, ERRFI1, FAS, FBXO7, FMO5, GFPT1, GLRX, HMGB2, HSD17B7, ID2, IL18R1, INPP4B, ITGBL1, LAS1L, LDHA, LRP1, MAST2, NFKB1, NMI, NRN1, OAT, PDK2, PEX11A, PNLIPRP1, PPIC, PTGS2, RAB31, RASA2, S100A1, SEC22B, SGSM3, SKAP2, SLC25A1, SLC7A11, TAF12, TCAP, TNC, TNFRSF12A, TRIO

Column: NIHMS966841-supplement-Sup_Table_2.xlsx-Gene_Sets-FOXA2
Caption: suite of ISC signature genes9 was down-regulated in GCs (Extended Data Fig. 2c–d and **Supplementary Table 2**)
Genes (50): ACADL, ANXA3, ARHGEF11, BUB1B, CAPG, CCND2, CCNF, CDKN3, CREBBP, CTSD, EIF2AK3, EMP1, EPHB3, EPSTI1, FZD2, GALNT3, H1-0, HACL1, HSD17B6, IDE, ISG20, ITPRID1, LAMB3, LDLR, LIF, MCEE, MMP14, MYLK, NDUFB3, NDUFS2, PKP3, PPP1CA, PREP, PRPS1, PUS1, RASGRP1, RNF31, RUVBL2, SELENOP, SNCB, SPC24, SSR1, STX16, TAF13, TFPI2, THBS3, TLR6, TNF, TRIB3, VAV3

Column: NIHMS966841-supplement-Sup_Table_2.xlsx-Gene_Sets-GCK
Caption: suite of ISC signature genes9 was down-regulated in GCs (Extended Data Fig. 2c–d and **Supplementary Table 2**)
Genes (50): ACAT2, APAF1, BDKRB1, BMPR1A, CASP1, CD44, CDADC1, COL2A1, CXCL16, CYP26B1, ECSIT, EDA2R, EPHX2, ESAM, FAM3B, GALK1, GLA, GOT1, HEBP1, HSPE1, IDH3B, KATNB1, LEAP2, LTA4H, MAOA, MCM5, MTHFD2, MUC1, MYL3, NDRG1, NEBL, NECTIN4, NID2, PF4, PRNP, PTX3, RFC3, RHOB, RIGI, RNPS1, S100A9, SLC23A2, SNAP91, SPATS2L, SPTBN1, ST3GAL4, STK25, TAF6, TOB1, YKT6

Column: NIHMS966841-supplement-Sup_Table_2.xlsx-Gene_Sets-PCSK1N
Caption: suite of ISC signature genes9 was down-regulated in GCs (Extended Data Fig. 2c–d and **Supplementary Table 2**)
Genes (50): ALDOB, AUH, AXIN2, CHFR, CXCL13, EIF2S1, ESRRG, EZH2, FKBP5, FOSL1, GP9, GPRC5C, GPX3, GRPEL1, HRH1, IL15, ITGB1BP2, ITGB5, JAM3, KIF5C, KRT19, KYNU, LMNB1, MDH1, NUDT4, OGDH, PDAP1, PDGFA, PENK, PEX5, PRC1, PRDX5, PRKCA, PYGM, RALB, S100A6, SLC26A6, SLC27A2, SLC29A2, SNX2, SQSTM1, SRPRA, TAF9, TENT5C, TGFB2, TNFRSF12A, TRIM14, WAS, WSB1, WWTR1

Column: NIHMS966841-supplement-Sup_Table_2.xlsx-Gene_Sets-GDAP1L1
Caption: suite of ISC signature genes9 was down-regulated in GCs (Extended Data Fig. 2c–d and **Supplementary Table 2**)
Genes (50): ACTG1, ANLN, ARF1, ARFGEF1, BCAR3, BCL10, BRPF3, BSG, BST2, CD79A, CDH11, CHEK1, CRAT, DHPS, DUSP14, E2F3, EVL, EZH2, FBXO9, FKBP4, GTF2A2, HPGD, IRF4, ITGAV, LDB3, LTBR, MGMT, MMP3, MPP1, NDRG1, NDUFB8, NMI, NOLC1, NR4A1, PDGFB, PDGFRB, PDK1, PXMP2, PYGM, RANBP1, RGS22, SAMD5, SIAH2, SLC12A3, SLC27A2, SLC35A3, SUPV3L1, SYTL2, TDRD7, TRIB2

Column: NIHMS966841-supplement-Sup_Table_2.xlsx-Gene_Sets-MAP3K15
Caption: suite of ISC signature genes9 was down-regulated in GCs (Extended Data Fig. 2c–d and **Supplementary Table 2**)
Genes (46): AFAP1L1, ARL4A, B4GALT1, BBOX1, CDK5RAP2, CHGB, CLTA, COX6A2, CST7, CTSK, CXCL12, ERN1, FARP1, FAS, GALK1, GBE1, GFI1B, HMGCS2, INHBB, ISG20, ITGB4, JAG1, KIF15, MCM5, MKNK1, NR1I2, PARP9, PLAT, PRKCE, PSMB10, PSMC2, PTGIR, RAD23A, RALGDS, SDCCAG8, SELENOW, SERPINE1, SMC4, SORD, STC1, SURF1, THBS1, TSPO, VIM, VPS37D, YBX2

Column: NIHMS966841-supplement-Sup_Table_2.xlsx-Gene_Sets-KCNH6
Caption: suite of ISC signature genes9 was down-regulated in GCs (Extended Data Fig. 2c–d and **Supplementary Table 2**)
Genes (49): ALAD, APOA4, BTG1, CAVIN2, CCDC3, CCL4, CCND2, CD55, CDA, CHEK1, CLN5, COX6B1, CPB1, CXCL11, EFEMP1, EGFR, FABP3, FADS2, FBXO21, FKBP14, FNTA, GCH1, GDA, GUCA2A, HMX3, IARS1, IL17RA, IMP4, IRF1, LGMN, LOXL1, MAK, MKI67, NME1, PCP4, PNPT1, PRDX1, PTEN, RASA1, RXRA, SERPINB5, SLC12A2, SMC3, SPI1, TLR7, TMCC2, TMPRSS3, TSPO, UAP1

Column: NIHMS966841-supplement-Sup_Table_2.xlsx-Gene_Sets-KCNB2
Caption: suite of ISC signature genes9 was down-regulated in GCs (Extended Data Fig. 2c–d and **Supplementary Table 2**)
Genes (50): AKT2, ALDH9A1, ANGPTL4, ARHGDIA, ARHGDIG, ASPH, BLVRA, BRAF, CALCRL, CASP9, CBR3, CDC20, CFHR2, CNBP, CSRP2, CXCL10, DDIT4L, DGKA, DHRS7, FBLN5, FBXO6, FGFR4, GCH1, GPC3, GPD1, GRWD1, HDAC1, IKZF4, ITGB7, LRIG1, LTBP1, M6PR, MAP3K7, MT3, MYL7, NDUFB5, RARA, RNMT, RXRB, SCARB1, SERP1, SLC5A11, SPDEF, TIMP1, TRIM25, TUBGCP2, UBE2E1, UBE2S, WFS1, ZBTB17

Column: NIHMS966841-supplement-Sup_Table_2.xlsx-Gene_Sets-PRODH2
Caption: suite of ISC signature genes9 was down-regulated in GCs (Extended Data Fig. 2c–d and **Supplementary Table 2**)
Genes (50): ACO2, ALDH1A2, APOA1, APOC2, CASP7, CCL2, CITED2, COL12A1, COXFA4, CRIP2, CSF3, CTNNB1, CYFIP2, ERCC2, ESPL1, FMNL2, GBP4, GRK2, GSR, IL15, IL17RB, IL9R, ITGB5, LAMA3, LDLR, MAPT, MSH2, MTHFR, MYC, NOXO1, NSD2, PAPSS2, PDZK1IP1, PEMT, PFKFB3, PIGR, PLK1, PNRC1, PSME1, RBM38, SAMHD1, SLC50A1, TFRC, TRIB3, TSG101, UBE2D3, UNG, VDAC3, VLDLR, WIPI1

Column: NIHMS966841-supplement-Sup_Table_2.xlsx-Gene_Sets-BEX1
Caption: suite of ISC signature genes9 was down-regulated in GCs (Extended Data Fig. 2c–d and **Supplementary Table 2**)
Genes (49): AK2, ALDH2, ANTXR2, AP3S1, CBFA2T3, CBR1, CDK6, CELSR2, CHRNA1, COX4I1, CTSS, DDIT3, DHRS3, DNM1L, DUSP2, ELN, EXT1, FSTL1, GPR132, HERC6, HMGB3, IRF1, KIF2C, KLF4, KRT8, LTBP2, LY6D, MAP1S, MPHOSPH10, NFIL3, NR0B2, OPTN, PDLIM3, PLOD2, POLE4, POMC, PPIF, PRDX2, PRSS36, PRSS53, RBPMS, RGS16, RSU1, SERPINC1, SLC5A1, SMIM14, STAM2, WARS1, YIF1A

Column: NIHMS966841-supplement-Sup_Table_2.xlsx-Gene_Sets-LHFPL2
Caption: suite of ISC signature genes9 was down-regulated in GCs (Extended Data Fig. 2c–d and **Supplementary Table 2**)
Genes (47): ADA, ALDH1A3, ANXA1, APOE, ARHGAP27, AURKB, CACNA1A, CCL2, CD47, CDH11, CDKN1C, COX7C, CREB3L1, DBF4, DEFB1, DIO1, EHD1, EPSTI1, FZD2, GRHPR, GSTK1, HMGCS1, HSD11B1, HSPB1, ICAM1, IFT88, IL15RA, IRAK4, ITPR2, JAML, LIFR, LMAN1, MAL2, ME2, NR4A2, PDK3, PFN1, RBBP8, RFC4, RHOA, RNF123, SAMD9L, SPP1, SSPN, TFF3, TNFRSF12A, VPS37B

Column: NIHMS966841-supplement-Sup_Table_2.xlsx-Gene_Sets-FAM183B
Caption: suite of ISC signature genes9 was down-regulated in GCs (Extended Data Fig. 2c–d and **Supplementary Table 2**)
Genes (48): ABCG4, ACOT2, ADD1, ADORA2B, AMMECR1, ANKZF1, CD9, CDC25A, CELF2, CLDN18, COL3A1, COMP, CREG1, DKC1, DOCK4, DUT, GAS6, GJB3, GOT1, GZMB, HGFAC, IER2, IL12RB1, KRT13, LIMD2, MGAM, MINPP1, NEK2, NT5C3A, PLA2G2F, PLPP1, PRSS23, PSME2, RGS4, RTP4, SLC25A4, SLC29A2, SLC35B1, SPAG4, STAT2, TACC3, TANK, TGIF1, TIAM1, TNFSF9, UGCG, UQCRFS1, YIPF6
